Gene lists read by software from the paper's tables and supplementary files (Rummagene). Names were converted to human gene symbols, whatever the organism studied; row order is not kept.

Genes (5): MYO1D CNDP2 RDH5 CD55 TJP2
Column: srep33090.nxml--Gene
Caption: 25 score of 1f. Detailed information about the potential regulatory SNPs is shown in **Table 1**  Annotation of potential regulatory SNPs in RegulomeDB Category of 1CD55TJP2RDH5MYO1DCNDP2

Paper: PMC5015044
